Paper: PMC1574312
Gene lists read by software from the paper's tables and supplementary files (Rummagene). Names were converted to human gene symbols, whatever the organism studied; row order is not kept.

Column: 1471-2164-7-227.nxml--Locus
Caption: Four ULBP loci were identified within the minor cluster, and **2**  Genomic annotation of the minor ULBP gene clusterSTXBP5ULBP3ULBP4ULBP5ULBP6NFYBSAMDC1
Genes (6): NFYB, RAET1E, RAET1G, RAET1L, STXBP5, ULBP3
